Paper: PMC11739664
Gene lists read by software from the paper's tables and supplementary files (Rummagene). Names were converted to human gene symbols, whatever the organism studied; row order is not kept.

Column: EJI-55-e202451061-s001.pdf-6-Cytokines_Chemokines
Genes (17): CALCA, CCL2, CCL5, CXCL10, CXCL9, IL10, IL13, IL15, IL17A, IL2, IL3, IL4, IL5, IL6, IL7, IL9, LIF
